Paper: PMC12703427
Gene lists read by software from the paper's tables and supplementary files (Rummagene). Names were converted to human gene symbols, whatever the organism studied; row order is not kept.

Column: HIS-88-402-s002.xlsx-Table_S2_IHC_protocols-antibody; HIS-88-402-s002.xlsx-Table_S5_Freq_of_IHC_marker_MC-Marker
Genes (5): CDX2, MEP1A, MUC2, PAX8, SMAD4
